Paper: PMC11176957
Gene lists read by software from the paper's tables and supplementary files (Rummagene). Names were converted to human gene symbols, whatever the organism studied; row order is not kept.

Column: BLOODA_ADV-2023-011901-mmc2.xlsx-Significant_phosphosites-Unnamed_25
Genes (204): DSN1, C16orf54, ETS1, PLA2G4A, MATR3, RAB27A, SP140, HNRNPA2B1, LZTFL1, HMGN1, STRIP1, IL16, PSIP1, AGAP2, SRRM2, CAMK4, SLF2, SEC22B, MKI67, WBP11, UIMC1, ETV3, CWC25, NOP2, SASH3, DIDO1, SYNE2, NUP50, PEA15, ANKS1A, NCBP1, RPS6, ARHGEF1, CORO7, VAPB, CCDC88B, TAOK3, RHBDD1, SQSTM1, RAB3GAP1, LCP2, SYNRG, ATG9A, STIM1, TSLIG2, DENND4C, PRPF6, KSR1, FYB1, OPTN, PTPRJ, OSBPL8, STAT1, DNTTIP2, RPL27A, GPR183, TP53BP1, SSH2, ARHGEF6, CHD3, CLIP1, CD247, ALG3, BCR, GPATCH8, RCSD1, NUCLEOLIN, AHCTF1, PDLIM2, ZMYND11, TRIP10, AFDN, ARHGAP5, RASA3, ZFC3H1, GAB2, SERBP1, CD3G, PPM1G, STK10, NFATC2, KHDRBS1, EIF5B, MACF1, ZC3H11A, ACIN1, CHD2, TMPO, HNRNPA1, SON, SPN, KMT2A, ITGB7, ARPC1B, STX6, LIMA1, PTPRCAP, DMTN, MORC2, TRRAP, TOP2B, ZBP1, PPP1R13L, MED24, NUP107, DNAJC9, PTPN7, SPEN, MAP2K4, HNRNPK, C2CD5, VIM, ABCF1, PLEKHO1, SAMSN1, NUP153, DNAJC2, CCNK, SLC4A1AP, MAPK1, IRAG2, PPP6R3, NOP56, IQGAP1, FOS, PHF6, USP24, CDKN2AIP, UBASH3A, NAGK, ORAI1, SENP7, PHACTR4, PDXDC1, ADAR, ELMO1, RUNX2, NUP214, RSF1, SVIL, TMEM106B, FUNDC2, LMNB1, TRIM28, AGFG1, TACC1, LCP1, APOBR, JUN, ZZEF1, TRAT1, HYCC1, LSP1, RBM3, PML, NDRG2, AKT1S1, ZDHHC5, MDC1, GRAP2, BPTF, SKAP2, AHNAK, THRAP3, NELFA, RTF1, TOR1AIP1, PRKCQ, HBP1, GLYR1, ZBTB1, CEACAM1, STMN1, PXN, RBM6, BRAT1, ARHGEF7, PCYT1A, TNIK, MTDH, PTDSS1, PNN, TOP2A, SLC2A3, RAD23B, DHCR7, ZNF22, CD226, SUN2, HLA-A, PPP4R2, PTGDR2, ARHGAP35, TLE3, ZNF639, ESYT1, TPD52, LRCH4, PBRM1, SNX9, PLEC, HTATSF1, HNRNPA3, PPP1R9B

Column: BLOODA_ADV-2023-011901-mmc2.xlsx-All_phosphosites-Unnamed_25
Genes (2356): ASMTL, TBC1D10A, RNF20, ZDHHC5, SENP1, AGAP2, AP3B1, CHD1L, MAPKBP1, SLC3A2, RETREG2, PCNA, FAM174C, NSD2, PGM3, NSL1, MSN, SP140, PDHA1, CEACAM1, OTUD4, RAB8A, TCF20, MRGBP, TACC1, MYNN, IFI16, USP9X, ATP6V0A2, IVNS1ABP, DCAF8, MVP, TAOK1, CASP8AP2, RPA2, PRP4K, SEC16A, BAG3, RANBP2, DCAF11, ANKS1A, CDC5L, CCT3, SH2D3C, RBM12B, NCOA3, GCN1, BAZ2A, TBC1D1, ZNF513, TBC1D15, RBM5, ITGB7, KANK3, EPB41, NCAPD2, ARHGAP25, MAP3K11, ELL, POLR2A, RBM17, CFL1, RALGAPA1, HLA-C, EVI2B, UTP20, AHCTF1, YWHAZ, SNRK, DNM1L, ARL6IP6, HSPH1, BACH1, PYHIN1, PSIP1, SNAPIN, TMEM11, MCTP2, PLPP6, HDAC1, SMARCA4, POP1, BYSL, ARMC10, ZNF638, LIMK1, FXR1, AKAP11, SON, USP42, ZNF22, AKAP17A, MYH9, RPS6, TUBB, DNM2, WDR59, KDM2A, BSG, MLLT6, SETD1A, LRIF1, LYN, PHC3, TMEM200A, THOC1, CEP43, HS1BP3, GTF3C1, TAOK3, PBXIP1, RPS11, NCAPH2, FYN, KIF21B, UBE3B, EEF2, UNK, ARHGAP4, IL2RB, SH3BP2, RASGRP2, CCDC61, LASP1, PRR12, ARHGAP17, PDZD8, KDM1B, TTC33, CD300A, CXCR4, TMX2, PTPRJ, HMGN3, TRIM28, ARRB1, HADHA, MYO1E, ARAP1, CARMIL1, PRPF38A, DBR1, TCP1, RPRD2, TACC3, TRIP10, MON2, GMIP, CUX1, TRPV2, RBM39, ZNF687, TEX2, RASAL3, KLF13, CD99, FOSL2, CHD4, LEO1, UBA1, PSMB10, ALMS1, UPP1, NOP16, CCNK, HMOX1, C2CD2L, PHF2, HAX1, MTOR, PGAM1, SEC23IP, NIBAN1, CCM2, RETREG3, AFF1, MON1B, PI4K2B, PDCD1, CCNE2, RIPK1, GPS1, CDC14A, VPS13C, RALBP1, PPP1R16B, MIER1, SLBP, XRCC1, YTHDF2, GPR155, PPP1R35, IQGAP2, WEE1, STX4, CCNL2, CLK3, COG5, KCNAB2, ABLIM1, ARL14EP, PPP1R11, CMTR1, PHACTR4, SBNO1, CLASP2, RIPOR1, ERF, POLR1F, KNL1, CPEB4, ILF3, ZNF740, EIF4G1, CNOT12, SRSF3, CARHSP1, DDX20, ARFGEF1, PAICS, HDGFL3, WRN, MDC1, WWC3, PIP5K1A, BCL7C, ATXN7L3, STX10, MINDY2, CROCC, NOL7, LIPE, BNIP3L, HNRNPA0, LMNA, XPO4, CIZ1, ABCF1, ATRX, EIF5, NGDN, FBXO42, ARFGAP2, UNC93B1, TASOR, ZC3H11A, FAF1, PPFIA1, RFTN1, MAP3K1, TESPA1, MEN1, RBM4, RBM15, NFKB1, UQCRC1, NOL8, ARHGEF7, TRIM37, DIS3L2, MAP4K4, PSMD4, KMT2C, ARK2N, LPIN1, DDX51, LYSMD2, DDB2, GPATCH8, HNRNPA2B1, H1-5, PPIP5K1, SF3A3, STARD3NL, UBE2J1, ZNF18, METTL16, ANKLE2, MCM2, GFI1, PPP6R1, SRSF9, KLC1, JADE2, SNIP1, CDC42BPB, SNAPC4, ZFYVE26, SRPK1, DNAJC9, PHKB, DAP, CDV3, ATP2A2, AKAP13, HSF1, ANKRA2, CTNNBL1, NCOA1, TPR, ALYREF, ZFP64, ELF4, PRRC2A, RRP12, NCAPH, NRBP2, H4C1, BCL2L11, DDX21, RTF1, FCF1, PIK3C2A, SYMPK, ZNF574, ZNF106, SRPRA, VAPB, MTMR12, CCDC97, ZNF362, TAF12, SRSF1, PPP6R2, LRRC47, SETX, ATR, WASHC4, UBAP1, KIF20B, ZDHHC14, PMS2, HLA-A, MACIR, PSMD2, RABL6, YTHDC2, PRRT3, CCDC6, FLNA, MED19, NACA, NFRKB, ARHGEF2, NIBAN2, RPL27A, PLCD1, ANKRD13D, SRGAP2, SLC12A2, PCYT1A, EMB, HELZ, COPA, NEMF, PXN, CLN3, ARMCX3, MYO1G, PABPC4, RECQL5, MADD, PDE4A, ERBIN, EIF3G, FAM114A2, CTPS2, ACTG1, ZC3H14, TAB2, MARCKSL1, TPX2, TFIP11, ZBP1, CD3D, LIMA1, PARP4, CHERP, PEA15, CPSF1, MAP2K2, ARFGAP1, PLCB2, DOK1, KLF16, SACM1L, PRKRA, CDK11A, STRIP1, ITGA5, DPF2, CENPF, ATAD5, MRE11, CAAP1, ZMYM4, LEMD3, MPHOSPH10, DOCK8, MAST2, UHRF1, CLASRP, BABAM1, AKAP8, RRAGC, BCL9, PPP1CA, TUBA4A, FNBP4, ERICH1, PGRMC2, CCNL1, BORCS5, MTA1, GAK, DDX10, HINT1, GATAD2B, NF2, NOP56, NKTR, PDS5B, AP3D1, NFATC3, PTGER2, WDR82, TLK1, SRRT, EMD, GIPC1, SLC35E1, PFKP, CASC3, ANLN, SNX17, WDHD1, PPP1R10, NMT1, ADCY9, OSBP, LBH, TRAPPC10, RBM14, NUDC, KLC2, BRD2, RPS3, HIVEP2, SEMA4D, INPPL1, LSR, ZRANB2, RBIS, SCAMP2, PPP4R3A, EML2, NSFL1C, SQSTM1, RCHY1, PDCD5, WASHC2C, AKNA, FAS, RHBDF2, PSD4, MYH10, MAPK14, TRIP11, CAST, RAVER1, SIRT2, VAMP8, ZFP90, IFNAR2, IRF2BP2, ARHGAP10, SLTM, SASH3, RNF181, TMC6, MARK2, RCC2, IKBKB, ZNF512B, FBXL20, ESYT2, ELMO1, SLC1A4, SPATA13, SHFL, CDK5RAP2, PHF14, DDX39A, AAK1, TBC1D5, FOXJ2, MBP, HDAC2, TFAP4, TSC22D4, MCMBP, CCDC9, LIG1, RPL19, NCOA7, LCK, SRSF10, MORC2, SLC9A9, NOC2L, NMT2, EIF1AD, DLG5, SCML4, HARS2, WNK1, PITPNM1, GYS1, PRR14L, NDRG1, HDGFL2, TRRAP, ISCU, DUT, SACK1G, NEK1, NFATC2, SACK1H, C2CD3, NFIL3, BRF1, TRAPPC14, SKA3, STAT5B, PDLIM2, LUC7L2, REC8, YTHDC1, ATP11B, NLRC3, FCHO1, STT3B, KHNYN, ARFIP1, SSH1, NELFA, GSE1, STXBP3, KIF1C, SLC2A3, DNAJC21, C1orf35, PWP1, HMGXB4, SIN3B, PHRF1, EEF1B2, LAS1L, PLEC, SIRT6, U2SURP, MYCBP2, SUPT20H, SURF6, ESYT1, MTMR3, MDN1, SMARCA2, HNRNPUL1, BET1L, PTK2B, GNG2, SAFB, PPP1R9B, SPATA2, TPD52L2, SUZ12, ADD1, STK17A, TBC1D2, FAM3B, HASPIN, MYEF2, KSR1, CLASP1, PAXX, EML4, LRRFIP2, GPATCH1, CAMK4, VCF1, CSNK2B, EIF2A, GPR183, KAT6B, MAP2K4, MAP4K1, TERF2, VPS50, KRCC1, UTP14A, STAT4, KMT2D, RANBP9, LYST, R3HCC1, GPSM3, SF3B1, DAPK1, AATF, AKAP1, ENO1, ANKRD17, IRF2BPL, BLTP3B, VRK3, MBD2, SRSF7, CKAP5, HAVCR2, SMG5, CDYL, NUP188, SLC25A1, VGLL4, WIPF1, PRDM1, MIDEAS, EAF1, FYTTD1, KMT2A, PRCC, PTPRCAP, POLR3E, MTMR10, WBP11, HEXIM2, NAA10, RBL1, PRKAA1, CRTC3, ZKSCAN8, SPICE1, SOS1, EFHD2, PARP1, SYAP1, QKI, ZNF639, TUBB4B, SCAF11, OSBPL3, MED1, TNRC6C, ARFGAP3, TOP2A, GIGYF2, SFT2D2, SMG9, GAPDH, MAP3K3, SLC35H1, HAT1, SND1, THUMPD1, LBR, PLEKHN1, DYNC1LI1, ARHGAP35, BIN1, STAU2, RB1, CUL4A, MATR3, PHF6, STRN3, TNFAIP3, PNISR, SLC16A7, JMJD1C, CORO7, PDE3B, INTS13, DDX3Y, KPNA3, USP34, ZNF367, RSF1, ZEB1, XBP1, HPS5, SAP130, VPS4B, FERMT3, UFD1, CLINT1, ABCC1, SUB1, PTDSS2, PPIG, AEBP2, STAT5A, HJURP, OXSR1, EXOC1, HNRNPA1, ITGB1BP1, ASH2L, YIF1A, CAMSAP1, NFKBIE, DCP1A, RUNX3, MKI67, ATP2B4, KANSL1, PABIR1, EDF1, CHRAC1, TAF2, PABPN1, ADSL, FAM117B, AKT1, SEC62, ZC3H18, UBE2O, WRNIP1, NIPBL, PATL1, RGS14, EIF3H, MAPK1IP1L, CENPC, TOP2B, CDS2, SUGP1, RPL23A, NELFE, STRN, RBL2, USP8, GTF3C3, LMTK2, VIRMA, AIFM1, NCAPG, TERF2IP, EPS15L1, TTC7A, SLC20A2, RAF1, WDR44, WARS1, ABCC11, ROCK2, ZNF397, PDCD4, RPLP2, EPC1, CLK2, MVB12A, GRAP2, RBM6, MED26, GTF3C4, PACS1, TRAF1, LARP4B, XPR1, EPB41L3, AGAP3, SAMD4B, NAF1, STAMBPL1, CD2, ATXN1, PRKCQ, HIC1, FRYL, SYNE2, GRK6, ZNF281, CD44, PPP1R7, PTDSS1, CEP192, PIEZO1, SPATS2L, CCNY, ILF2, TAF15, FKBP5, PCBP2, ATAD2B, ELF1, MIIP, TTYH3, PRPF38B, RNPS1, CDC26, ZBED4, SAP30BP, RRBP1, DDX17, DYNC1LI2, EIF3J, MED14, MARF1, GLCCI1, ZBTB4, RHBDD1, AAAS, NELFB, ATAD2, FNBP1, JAKMIP1, BRPF1, NSF, TBC1D10C, SYNRG, SNTB1, S100A11, UIMC1, GMDS, RAPGEF6, APOBEC3C, MTRES1, EXOC2, CHAF1A, KHDRBS1, GTF3C2, UBN1, HMGA1, DEF6, TJP2, BCOR, FAM193A, CHCHD3, DHX29, SMARCC2, PHIP, UBAP2L, ACACA, FURIN, CBX4, DROSHA, ELOVL5, MACROH2A1, EPS15, TNFRSF14, PHF1, RANBP10, ALDOA, SLC9A1, MYL6, GTF2F1, PBX2, DCAF1, ADARB1, PKD2, NCOA2, NUCLEOLIN, SLC35B2, STRN4, ZNF511, ZFC3H1, ZFP36L1, PPA2, CPSF7, DDRGK1, ZNF777, SF3A1, FXR2, DCP1B, TNFRSF18, ORAI2, SAMSN1, SHC1, CHTF18, RELCH, PFKFB3, ARHGDIB, ACTR2, GFPT1, RNF113A, FUNDC2, TMPO, RGCC, MFF, APBB1IP, SPINDOC, STK24, SEC61A1, HBP1, NMD3, CBX5, USP47, NPM1, NFATC2IP, JPT1, WDR55, MTDH, ARHGAP5, PARN, ZC3H15, ACTL6A, MCRS1, SAFB2, AMPD2, MAP7D1, CDR2, FKBP15, WDR26, UBTF, ARHGAP9, KMT2B, NUP153, UPF3B, PDAP1, PCNP, ANKZF1, HNRNPDL, LSP1, MCRIP2, RAD18, ADAR, KDM5C, HTT, PRKDC, OTUD5, DCLK3, PTMS, INTS3, HSPBP1, PTMA, ZNF219, APEH, GIMAP4, SH3BP5L, SYNCRIP, ASF1A, ZSCAN21, SAMTOR, HNRNPH3, G3BP1, RPS14, DOT1L, LATS1, ACSS2, ZNF592, EIF2B5, SBF1, CIT, SETMAR, MEPCE, CDKN1B, CHD8, SUDS3, ATG2B, RPRD1B, RASSF2, UVRAG, LMNB2, EIF4G3, NONO, CIC, ABR, PLCG1, TNIK, CTDSPL2, H1-10, FANCI, RALY, SLC12A6, EP400, SLC4A2, DTX3L, DNAJC17, THOC2, BUD13, ZC3HAV1L, RBM7, CNOT4, TPI1, MON1A, SUPT5H, TFPT, GAS2L1, BRD1, LPXN, FBXO6, ITGAL, AMPD3, ALG3, THEMIS, PEX14, ACAP2, WDR48, DDX54, TRAM1, UBASH3A, TRAF3IP3, NEDD9, DENR, USP7, MUS81, DDX59, ZNF579, SYT17, KIF5B, EEF2K, RICTOR, SENP7, SETD5, MTMR6, CXCR6, FLII, CEP170, HERC1, NOL6, ARGLU1, CD5, STIM2, AKT2, DAXX, ANO6, SRRM1, CD3E, SLC25A46, KATNA1, SPIN1, ZMYND8, SIRT1, PCM1, EP300, SSB, SAMD1, ZC3H12A, DDX55, AGO2, RBBP4, HSD17B4, FCHO2, ITPRID2, MYO1C, RIPK3, CEP55, TOM1, APPL1, FKBP8, TIAM1, CCDC12, CWC27, SRSF4, SPEN, CWC25, ZFP36, TES, MIEF1, BSDC1, ASXL2, PLEKHO1, LMNB1, ATF2, SMAP2, BRD9, ARID3A, SEC61B, YRDC, KIF3A, LIG3, MFAP1, AFAP1L2, CNP, SHKBP1, WTAP, EXOC8, PPP1R3D, SLK, LRCH1, TMOD3, PI4KA, SERBP1, TESK1, PEX1, NUP88, ZBTB38, RMDN3, HNRNPD, ARHGAP45, CAMK2G, ARAF, MXRA7, TBC1D22B, SMARCD2, RCOR3, PTPN2, MIA2, SMC6, COPE, DVL3, LGALS1, ZNF768, EDC3, AIP, PBRM1, HSH2D, ZNF652, LIN37, PAN2, SUPT6H, TRIM21, NUP160, TGS1, DBN1, MPP1, MAPK1, INPP5D, PEBP1, HMCES, SNX20, GBF1, EHBP1L1, BTN3A2, PLXNC1, WDR24, KIF21A, BAZ1A, ZNF395, LMO7, RABGAP1, GIGYF1, GSDMD, PWWP2A, FOXN3, ANAPC1, ATG9A, AGBL2, SPTBN1, INTS14, HNRNPC, SLC38A1, CPNE3, PCGF6, HEATR3, PRRC2C, BOD1L1, PRDM2, TAF6, STK39, GMPR2, RBMXL1, H1-2, SKAP2, ATF7IP, PDLIM5, GPR18, ENSA, DIDO1, DDX47, SART3, BNIP2, REPS1, MCM3AP, PDLIM7, PLEKHA2, NDEL1, DOCK5, GTPBP1, TMEM87B, FBXL19, NME1, MTA2, CLTC, PCBP1, AHNAK, SNX27, ZC3H8, UBR4, DSN1, AVEN, DBNL, LAT2, ZNF792, LIMD1, NCOR2, RAPGEF1, BUB3, SNRNP200, ATF7, ESCO2, CEP131, RPS27, RBM15B, DCK, EIF3F, PHF3, HERC2, ST13, LZTFL1, TRIP12, SFPQ, YAF2, CENPA, GLYR1, NBEAL2, ACTB, GTF2I, CTDP1, ABRAXAS1, EYA3, MTFR1, TAB3, KIFC1, CEP41, DNMT1, TOMM70, RTN4, VAV1, TRAPPC9, SRCAP, HCFC1, ERCC6, TMEM134, EIF4H, GAB2, RTN3, WDR75, YEATS2, TMCC3, OGA, RRM2, AGFG1, HIVEP3, FRA10AC1, IQGAP1, ZNF800, MTCH1, EPRS1, EHD1, MAP3K8, PKN2, THOC5, EIF2AK3, RALGAPA2, BCL11B, PHF8, PPP1R12A, ZFPM1, PURB, MCM5, BRD10, MIA3, SMC3, TXNIP, DPYSL2, TRPM7, NFYA, SSU72, TBC1D22A, TRAT1, ARID2, CDCA5, RSBN1L, ALKBH5, SMG6, CHAMP1, FMNL2, TAOK2, CENPB, CEP135, USP39, CYTIP, TTF1, RIN3, LAT, LAYN, TMSB4X, SLC4A7, PLEKHG2, FOXK1, GRAMD4, CD2AP, FAM76B, DAPK3, DLGAP4, RAB2B, DDHD1, TMIGD2, EDC4, NAT10, SRSF11, RANBP3, SUMO1, PAGR1, FOXK2, ITGA4, ARFGEF2, SRP72, RASGRP1, PELP1, NUMA1, PTPN4, SNX1, TSLIG2, TLE3, UTP18, ALDOC, OGFR, IQSEC1, VPS54, GTPBP4, BPTF, RBM34, ADAM17, SYNJ1, FAM53C, RAB11FIP5, SKIC2, SNRNP70, DUS3L, ZC3HC1, RER1, DMXL1, NUCKS1, LARP7, ETV6, IGF2R, CHAF1B, GPRIN3, CDC42EP3, ZSCAN25, ATL1, MSL1, PLCH2, BORCS6, SMIM1, TAF3, TGOLN2, XPA, ATXN2, ARPP19, ZKSCAN1, SHROOM1, TNS1, COIL, NUP214, NADK, RNASEH1, SMIM13, CBL, UCKL1, MAML1, SIPA1, ACLY, ADAM19, RSRC2, SHARPIN, METTL3, TLK2, PTPRC, ZFYVE19, ALDH6A1, IKZF1, RIF1, BRD3, DOCK11, PHF21A, LRBA, L3MBTL2, ATP1A1, RANBP1, DRAP1, FLCN, KDM3A, ANTXR2, AFAP1, RYBP, SRSF6, LEMD2, PRKAR1B, MAP1A, RUNX2, ITGB2, CDK13, RBBP6, ZMYM3, USO1, PTPRA, SIN3A, CEBPZ, MYO1F, TBC1D2B, PAG1, MYSM1, STK26, PPP6R3, DNPH1, H1-4, ARAP3, SLU7, LDHA, VPS13D, TC2N, ZNF609, DNMT3A, IL17RA, SH3PXD2A, DDX50, SNTB2, PRKAR2A, PRAG1, RAB27A, CDC23, USP20, HSP90AA1, EIF4A3, NUP107, HDGF, TSC1, CCP110, RCOR1, XAF1, AFDN, COPB2, ZNF84, MAP3K5, FOXO3, TOPBP1, TRMT13, DYNC1H1, HNRNPL, SP110, XPC, STX6, PDE7A, RBM28, TFDP1, PTBP3, AREL1, KIAA0232, MIS18BP1, CMTM3, HSP90AB1, ACIN1, DDX42, NBAS, ADNP, NUMB, PTPRK, HYCC1, GPN1, TMBIM1, CCAR2, CLNS1A, STIM1, MSH6, DOCK10, NTHL1, ZNF217, EEF1AKMT2, R3HDM2, NFKB2, BCLAF3, CHLSN, U2AF1, VDAC3, FNDC3A, OSBPL8, SP100, SLC35F6, KIAA0930, NDC1, LIME1, RGS10, CAPZA2, RALGPS2, DDX41, SPPL2B, DARS1, C2CD5, ELK3, UBXN7, NCOA5, TWF2, CLIC1, TP53BP1, CCNYL1, PARG, LIMK2, ZBTB44, UPF1, CDK7, APOL6, FOXJ3, LSM14A, RPL15, HDLBP, CARMIL2, PAFAH1B2, SH3BP1, AHDC1, NBN, PSMA5, SPAG9, ZNF326, CD3G, SRSF2, BICD2, SLF2, ATP2B1, EBAG9, TMEM94, OAS3, CNOT2, RPS6KA1, MAX, GRK5, NDRG2, ATAD1, MAST3, ITPR3, DENND4C, F11R, FOXP1, VDAC1, NSD1, SLC39A6, CDK12, MPHOSPH8, WWOX, IRAG2, TMF1, PRRC2B, ICE1, RBM3, CPSF2, DCAF5, RBPJ, SF1, DHX16, DEAF1, KRI1, MTX3, DEK, MAP3K7, MYBBP1A, PDXDC1, RIPOR2, OPTN, CPNE1, MIER2, C1orf52, SETDB1, INTS10, HDAC7, NOL12, AKAP10, GIT2, SSBP3, SP1, GPATCH2L, ANKHD1, JUND, VAMP4, CBX8, PKM, SGPP1, GAB3, PRPF40A, JAG2, ZC3H13, C1orf174, TFDP2, PIAS1, OSBPL7, SMG7, PRKAB2, PPP1R2, TRIM25, EXOSC5, MYO5C, KIF2A, EIF4ENIF1, USP28, SREK1IP1, DNAJC5, HNRNPR, ARL6IP4, CNTRL, CORO1A, DNAJB6, SLC30A1, APOBR, DFFA, RBMX, EIF5B, FAM117A, ATG16L1, DDX24, DCAF6, MCM4, WDR11, ZNF655, ARHGAP27, OAS2, SIK3, ELF2, GATAD2A, PRR14, TRA2B, HECTD1, SPTAN1, PKN1, VDAC2, NSUN2, STMN1, TMEM87A, NMNAT1, STUB1, CEP170B, LAMTOR1, SLC15A4, MYO5A, SURF2, STAP1, PSMA3, SNX3, CD247, RPL21, GZF1, CXorf38, SDAD1, ZZZ3, ZNF275, TNIP1, HP1BP3, PHF12, FIP1L1, MTFR1L, ARHGEF6, PGM2, MAST4, MIOS, IWS1, SPN, IL32, RECQL, TBC1D9B, ORAI1, FILIP1L, LZTS1, BAZ1B, CLK1, PRPF6, SGTA, WDR70, CCDC88B, MSL2, ARHGAP15, TTK, SMARCC1, TP53I11, WDR47, INTS12, KAT6A, PAK1IP1, PSME2, BANP, ASPSCR1, PBDC1, TUT7, SGO1, CHMP7, UBR5, CIRBP, TTC9, PTPN1, FKBP3, PGRMC1, PLA2G4A, ANKFY1, PAN3, EEIG1, CEP350, TUT1, NRBF2, RCC1, WDR20, RPAP3, UGP2, DOCK2, LIN54, GIT1, BICRAL, CD226, KAT7, SARNP, PDS5A, EIF3A, BRAT1, PANK2, MPRIP, NFIC, WDR33, RUNX1, CCNH, CABLES2, CCND2, CEMIP2, PRPF40B, VIM, TMEM106B, ZCRB1, GRK2, URI1, ELMO2, VPS13B, KHSRP, MYO18A, TMEM131, FAM234B, HMGN1, USP15, PER3, XRN2, RAB11FIP1, PEX16, ARID4A, C9orf78, LARP1B, TARBP2, CTR9, EIF4G2, SSRP1, ADD3, BRCA1, GAPVD1, ZBTB7B, RUFY1, SCYL1, VIPAS39, PLEKHO2, ACAD9, CAMTA2, KIF2C, TRIM56, RAD9A, EML3, SCAMP3, SP140L, MLF2, KDM4A, PRKD2, DPM1, KDM2B, NFATC1, RPS6KA3, NCK1, KIF11, SDE2, UROC1, INCENP, EPN2, PSEN1, INTS1, CBFB, ZBTB7A, PRKAR1A, POLR1G, TRADD, MTMR4, SF3B2, ARHGDIA, IL16, SLC43A1, ACAP1, GPHN, DGCR8, MGA, ESF1, SCAF4, HECTD4, OSBPL11, MLLT3, XRCC6, AFF4, ZFP36L2, HNRNPH1, CYBRD1, EFR3A, KLHDC4, BRD4, RASA3, RBM8A, C11orf68, FAM53B, FBXO4, TCEA1, HNRNPK, SORBS3, KLC4, RAB3GAP1, TP53RK, OSBPL9, CRYBG3, BBX, TXLNG, ZYX, HELB, CHD9, SP3, NRBP1, MCM6, NSUN5, NOP2, NOLC1, WASF2, PPIL4, TMEM230, TOMM34, BCL2L13, TRAFD1, PIK3CD, RBM4B, ARPC1B, RNF213, HNRNPU, PPM1G, PRKCD, YLPM1, TNRC18, STXBP5, SSH2, KIAA1143, ZNF446, IRF2BP1, MPLKIP, DOK2, ZDHHC20, RCSD1, MSL3, TAGLN2, STK11IP, RABGEF1, CWF19L2, EHMT1, ZCCHC8, HCLS1, DYRK1A, MYO9B, RNF169, SELPLG, EVL, LNPEP, ZZEF1, HMG20A, RFC1, REEP3, MINK1, SSH3, CD4, SH2D2A, FTSJ3, TMC8, SETD2, RAI1, CRTC2, CPD, BIN2, UTP3, ARID5B, SYNM, RRP8, LARP1, CCDC86, TLE4, KAT5, PPP1CB, MAP3K20, PTPN12, KDM6A, SSR3, PCF11, JUN, SMARCA5, BLOC1S3, PSTPIP1, IARS1, KIF18B, SSR1, DENND4A, KIF13B, CAD, ANAPC4, BRAP, WAC, LCP2, ASPM, GPKOW, PUM1, VAPA, GPBP1, ZMYND11, TASOR2, TOMM22, ADAM10, ADRM1, MED24, PUM2, RFX1, CEP128, REXO1, TAGAP, GRIPAP1, PRKAB1, MAPRE2, UNG, FGD3, RBM25, NFX1, SCFD1, ULK1, SPAG7, GOLGB1, NT5C3A, ZNF318, GOLGA4, NAP1L4, HIRIP3, PSMD1, PTGER4, USP16, SSX2IP, BCR, REST, RRAS2, SEC31A, DTD1, DUSP11, ZNF316, RRP1B, ARID4B, ID2, NUP98, GPI, CEP152, MVD, CASS4, SCAF1, SMARCAD1, RIC8A, USP4, SYTL1, PRPF31, UVSSA, PI4K2A, FOXO1, PARP10, WDR7, RPL34, RPL12, RNF31, CNKSR2, PRKCH, UBL7, WDR13, ACD, RASGRF2, EIF2S2, DENND1C, BRAF, MECP2, ING5, ITSN2, SATB1, GLE1, CWC15, SMG1, POLD3, DIABLO, TERF1, KPNA2, RLF, AP1M1, CEP250, ZMYM2, SLX4, STK4, ATXN2L, OXR1, NHEJ1, DNTTIP2, ILRUN, LUZP1, ARHGAP30, ARHGAP1, MAP4K5, PLIN2, NOM1, PAK2, RPL30, SRRM2, ZNF830, BIRC6, NUSAP1, MASTL, DNAJC2, GUCY1A1, ELK4, PALD1, DHX8, TBC1D4, PAPOLG, RERE, PTPN22, HAUS6, NUP50, HEATR5B, VSIR, DDX5, AKT1S1, MFSD6, SERINC1, CDC42SE1, SAMHD1, CD7, ELAVL1, IKBKE, PREX1, PGM2L1, SYTL3, NCBP1, PIKFYVE, SNX15, PRKCB, VCPIP1, TFE3, ZC3H4, NCOR1, DKC1, MAP1S, FMNL1, RSL1D1, C16orf54, NDRG3, MKNK2, PACS2, PICALM, GTF2H1, NSD3, ZBTB21, CYS1, MEF2D, CCNT2, VASP, ATN1, PIAS3, MTF1, ATP8A1, TPD52, WIZ, SFMBT1, RABEP1, STING1, GTSE1, EFTUD2, NAGK, SCRIB, DHCR7, PAXBP1, UBE4B, WDR46, CRAMP1, SCAF8, NR3C1, SYNE1, LSM11, PA2G4, LRRFIP1, LRCH4, EEF1D, CAPZB, ZNF148, MBD1, TBL1XR1, ZBTB1, ZBTB5, PTGDR2, CHD3, SYTL2, CCRL2, SLC16A1, EXOC7, EPB41L2, MAP4K2, TOE1, PML, PAK4, DNAJC1, TOX4, CDKN2AIP, SLAMF1, DNAJA1, HNRNPF, PALLD, MAP4, SRFBP1, SP4, TNFRSF4, YBX1, CHD1, C12orf43, EIF2B1, PPIP5K2, ANKRD11, TCAIM, CD2BP2, TMX1, RBM10, FBXO38, NOP58, TANK, PYGO2, NAB1, PPP4R2, SFT2D1, DAW1, THRAP3, MYPOP, BCLAF1, HSP90B1, MINDY1, P2RY8, CHMP2B, ATP10A, BCKDK, GNL1, PAK1, LRCH3, H1-3, CC2D1A, EPC2, RFX7, SAC3D1, CTPS1, FOS, CHD2, CREB1, MICALL1, NAP1L1, TBC1D10B, CCDC167, SNAP23, RNF214, MACF1, CARD11, TRAF2, GRAMD1A, SLAMF6, LSM2, MORC3, RAB3GAP2, NHERF1, GPR68, IBTK, ARHGEF1, SNW1, ARID3B, CAT, NEDD1, CAMK2D, CAP1, KIF23, PHF10, SLC7A6, AP2M1, EIF4B, NAA30, ANKRD12, MDH1, GCFC2, UTP6, AFTPH, ZNF292, MAP3K2, NMI, SVIL, IL10RB, ABI1, ETS1, NIN, SNRPD2, ZNF276, BAP1, ESS2, N4BP1, SPATA2L, TCOF1, PPP1R18, CNNM3, WAPL, CDK17, RAD23B, WRAP53, PPP1R13L, ZNRF2, BRD8, KMT2E, TRA2A, PTGES3, ZHX3, SLAIN2, REEP4, RPTOR, SRPK2, ZNF174, HNRNPA3, ARHGEF18, CDCA3, PRR5, NCK2, PNPLA2, ETV3, PLCL2, POGZ, USP24, HACD3, KTN1, NECTIN1, KIDINS220, FYB1, SRF, CLCC1, PIK3AP1, NPM3, MCM3, SIPA1L1, EHBP1, PRKCA, MSH3, EXOSC9, PI4KB, U2AF2, ANKIB1, LUC7L3, CCDC43, CWC22, ZC3HAV1, HDAC4, NAB2, RBM33, NUFIP2, FRMD4B, PGM1, STAT3, TBC1D25, RBMX2, ABL1, SH3KBP1, FLI1, PTPN7, PRPSAP2, SETD1B, BCKDHA, MELK, STAT1, USP1, HUWE1, RAMAC, SLC4A1AP, NR2C2, SFSWAP, NSMCE3, NCBP3, SMIM29, FRY, ARPC5L, PCIF1, SMC4, USP10, SNRNP27, CHD7, TIMELESS, TJAP1, LCP1, PNPLA6, PHACTR2, ATXN1L, DSTN, PPHLN1, TLN1, MARK3, ITPKB, CERT1, RIOK2, YY1, PALM2AKAP2, PNN, RNPEP, YBX3, WDR37, STK10, SEMA4C, SUN2, RNASEH2A, ASAP1, STAG2, TOR1AIP1, PPP1R12C, PRDM10, JUNB, DDX3X, BCL2L12, WDR77, SIT1, PHKA2, PHTF2, PSMF1, PTBP1, SNX9, MNAT1, TFAM, ARID1A, ATP7A, LRWD1, RGS3, DMTN, SLC7A5, PRPF3, SEC22B, RFFL, BICRA, RBM26, TINF2, PPP2R5D, ZDHHC18, ITPR1, CERS2, HTATSF1, CTNNA1, HNRNPM, TFEB, BDP1, STAU1, PLK4, F2R, NSRP1, HSPB1, CLIP1, XRN1, BCAS3, BCL9L, CANX, DR1

Column: BLOODA_ADV-2023-011901-mmc3.xlsx-Feuil1-Unnamed_25
Genes (24): SUN2, DMTN, ARPC1B, LCP1, DOCK8, CORO7, STMN1, PXN, FYB1, AHNAK, PLEC, EMD, IQGAP1, PPP1R9B, STRIP1, ITGAL, TNIK, LIMA1, SYNE2, TAGLN2, LSP1, SPTAN1, VIM, TLN1

Column: BLOODA_ADV-2023-011901-mmc4.xlsx-proteins_with_or_4_counts-Unnamed_2
Genes (174): PRKCQ, ALDH9A1, DOCK8, LGALS7, BCLAF1, H2AZ1, RECQL, ETFA, TGM3, ITGAL, ATP1A1, SPTAN1, LOC102724594, PGD, CCAR2, CD274, KARS1, PSME2, PNP, GRB2, PHB1, DGKA, LDHB, LCP1, NME2, BLMH, COPE, SRP14, CAPZA1, PLEC, ACTN4, MRPS9, ATP5F1A, CAPZB, EMD, SMARCD1, AP2B1, SEC31A, MDH2, SUCLG1, GNB1, PRDX2, TUBA4B, TPM3, ANXA1, PGAM1, SNRPD1, RPS4Y1, TUBAL3, PURA, RPL10A, MYH14, CAT, PHB2, CAPN2, CCT5, PPIB, H4C1, CYFIP1, SEMG1, NUCLEOLIN, PGM1, CARM1, NAMPT, PRPS1, ANXA11, CCT4, INPP5D, VCP, PPP1CB, APOBEC3D, EEF1A1, PRPF39, PSMA6, RPS8, HMGB2, RPS6, AHCY, LYZ, TNFRSF13B, MOV10, TXN, SKIC8, PRDX1, BUB3, MYL12B, TIA1, FAM120A, TAP1, CCT6A, MRPS31, AP2A1, POF1B, YWHAQ, AP1M1, COPG1, PPP1CC, MYL6, PSMA3, OAS2, GMFG, LIMD2, GGCT, TPI1, PPP1CA, TRA2B, ARPC1B, NARS1, DOCK10, LCK, UQCRQ, ANXA5, CAPN1, IQGAP1, COPB1, CRYL1, TUBA3E, EFTUD2, RPS13, CCT8, OTUB1, ACTG1, LDHA, ANXA4, ATP5PO, ACP1, RPL23A, H3C15, ACTC1, SAE1, H3-7, MATR3, ARPC5, H2BC12, ARHGDIB, POTEE, SLC25A24, RAC2, SEMG2, MRPS2, VIM, ALDOA, GSTO1, MT-CO2, INPP4A, YBX1, UGGT1, YWHAE, ECM1, RPL34, ACAP1, PDIA3, GALC, SLC25A1, SBSN, RPS15A, RPL5, PRPS2, PSMA7, H1-2, TAGLN2, MRPS22, RPL14, TLN1, ARPC2, NCCRP1, PTK2B, LGALS3, MRPS7, YWHAG, RAC1, SQOR, NME1, ACTB

Column: BLOODA_ADV-2023-011901-mmc4.xlsx-cytoskeleton-related_proteins-Unnamed_1
Genes (34): YWHAQ, POF1B, ARPC2, TAGLN2, IQGAP1, ANXA1, LCP1, PRKCQ, POTEE, CAPZB, ACTB, ARPC1B, ANXA4, DOCK8, CAPZA1, VIM, EMD, ARHGDIB, ACTN4, ARPC5, ANXA5, YWHAE, TLN1, PLEC, TPM3, RAC1, YWHAG, CYFIP1, SPTAN1, RAC2, ACTC1, ITGAL, ANXA11, ACTG1
